Gene lists read by software from the paper's tables and supplementary files (Rummagene). Names were converted to human gene symbols, whatever the organism studied; row order is not kept.

Genes (22): CCNT1, CRYAB, POLD1, BRAF, HDAC4, AMBRA1, USP1, CRYAA, HSPB1, JUP, NTRK1, CRK, HUWE1, ILK, SMURF2, BAG3, LMTK1, HSPB6, MAGED1, PKM, MFAP1, PHF12
Column: EMBJ-40-e103811-s002.docx-4-Gene
Caption: and G, blue traces, revealing a drastic loss of function in vitro (Appendix Fig **S1A**)  Appendix  Click here for additional data file

Paper: PMC8047445
